Paper: PMC3206362
Source: Rummagene, which extracts columns of genes from supplementary tables. Genes are given as human symbols even where the study used another organism, and not in the table's order.

Column: SRCM2011-847409.nxml--Unnamed_0
Caption: nine genes assayed in the two control cohorts are provided in Table 2, while **Table 3**  Coexpression matrix for nine Fas-related genes assayed by RT-PCR in 34 SW1353 chondrosarcoma cell cultures treated topically with rhEGF, alone or following EGF/TGFβ receptor inhibition. Correlation coefficients in bold are significant at P ≤ 1.1E − 03 (Bonferroni's adjustment)EGFTGFβ1CTGFFasSMAD3SMAD7CASP8CASP10CFLAR
Genes (7): CASP10, CASP8, CCN2, CFLAR, EGF, SMAD3, SMAD7
